Paper: PMC4510991
Gene lists read by software from the paper's tables and supplementary files (Rummagene). Names were converted to human gene symbols, whatever the organism studied; row order is not kept.

Column: v1.xml-Table_3-Gene; v1.xml-Table_4-Gene
Genes (5): APOA1, CETP, LIPC, LIPG, LPL
